Paper: PMC6249961
Source: Rummagene, which extracts columns of genes from supplementary tables. Genes are given as human symbols even where the study used another organism, and not in the table's order.

Column: 12964_2018_Article_297.nxml--Gene
Caption: genes. Amplification was performed with the PCR setting: 40 cycles of 95 °C for **1**  List of forward and reverse primers used for qPCR analysisGLUT1GLUT3HK2LDHAPDK1PDP2MCT-1MCT-4PGC1αCytCCOX4ICOX5bATP5A1SOX2HIF1a promoterHIF1aTBPACTINGAPDHΒ2-microglobulin
Genes (12): ATP5F1A, GAPDH, HK2, LDHA, MCTS1, PDK1, PDP2, SLC16A3, SLC2A1, SLC2A3, SOX2, TBP
